Source: Rummagene, which extracts columns of genes from supplementary tables. Genes are given as human symbols even where the study used another organism, and not in the table's order.

Genes (662): GOLGA4, SLC3A2, CIAO2A, CA9, NR1H4, GUCY1A1, SLC1A5, HSP90B1, RPL7, HCAR1, DPYSL2, C1QBP, JAM3, RPSA, NFE2L1, NAP1L4, APOC1, NET1, MAP4, ELOC, BCAT2, SF3B2, PLA2G6, STEAP3, DPP4, SOCS1, FADS2, SPHK1, BNIP3L, QSOX1, RPL34, ACVR1B, H2AC21, CISD1, RPS6KB2, COPB2, TUBB4A, KDM4A, HIF1A, MAP1LC3A, HSPA8, CX3CL1, SETDB1, EFEMP1, H1-10, NDUFS7, GNAS, DHODH, CIRBP, SNU13, SKP2, SF3B1, FUS, SIRT6, COPA, HP, GSS, OTUD6A, TLR4, ERH, PCMT1, STK11, GDPD5, ATP6V1E1, GNB1, PSME1, PDIA6, PTEN, HNRNPC, HNRNPA3, ITGA6, EGFR, ATF4, ATP5F1A, PAQR3, NFE2L2, JUN, ERBB2, RUVBL2, CHEK2, FABP4, RPS10, GFRA1, CNBP, SNRPC, TF, C8orf76, ATG7, HELLS, SLC39A7, LTF, RPA2, FOXK2, EP300, KLF2, ZSCAN25, STOM, HNRNPD, ISCA2, PDIA3, DKK1, PFN2, USP14, DUT, ZFP36, RHOT1, BNC1, ID3, SPI1, CFTR, PRC1, H1-3, PDIA4, TYRO3, HLF, ME1, ARMC5, FHL2, RPS27A, NOTCH2, FKBP3, STOML2, ARCN1, CDK14, EMP1, SMARCA4, ABCC5, PHKG2, TRIM7, HDDC3, SPARC, CSRP2, CBS, CUL9, GRN, PYM1, BTN3A1, MT1G, MIOX, SAT1, ALKBH5, ALAS2, FDFT1, CIAO1, KRT19, TPM3, NQO1, ERCC6, KSR2, EFTUD2, IREB2, PKM, ASXL2, BACH1, YWHAZ, KHDRBS1, TGFB1, SEMA5A, HSPA9, RPL15, RB1CC1, RB1, MAP3K5, MDH2, ALDH1L2, EIF4A1, CCT5, IL6, MYC, XRCC5, KPNA2, UBR2, IGF2BP2, SIRT3, RUFY3, FTMT, GPX2, AR, KIAA1614, CTNNB1, MYH10, STING1, GPI, CS, GNB3, HNRNPM, ANXA5, LPIN3, CISD3, HAT1, RBMX, RBBP4, YBX1, TGFB2, CEP290, RPL24, BMAL1, AURKA, NOLC1, KBTBD3, CUL4A, LPIN2, FXR1, KRT6B, AIFM2, TGFBR1, DHX9, USP7, SQLE, PGD, CYBB, PDCD1, HTR1D, PLXNA4, RBMS1, UBE2G2, GSK3B, WDR5, PROK2, KLHDC2, HADHA, CDKN2A, PGK1, HPCAL1, RACK1, GPX4, CKB, PRDX2, ESR1, RPL13A, ANP32A, EGLN1, ANO6, HADHB, MSRB3, LASP1, BAP1, POLR2B, LDHB, DDB1, OTUB1, MEF2C, NOX1, SLC39A14, VCP, GCH1, PEDS1, SIRT1, LONP1, CAV1, C19orf12, SREBF1, FBXW7, RPS12, UCHL1, CCT3, ENO2, COPG1, FOXI3, TRPV1, DNAJA1, NF2, GPX3, ATP5MC3, HNRNPA2B1, MYO9B, DNAJC9, SCD, KPNB1, CYGB, FGFR4, PHB1, ITGB8, SLC6A14, IDH2, MAP1LC3B, HMOX1, RUFY1, AKR1C2, CLTB, TRIM28, PRDX6, AHCYL1, OGT, RPS15, ACSF2, TIGAR, SNRPA1, CCT4, BRAF, UBA1, GGT1, CREB1, FOXC1, ATM, PRDX1, HNRNPA1, TFRC, ACO1, FTH1, DUSP26, MITD1, VDAC2, NOX4, SESN2, KRT14, SOX2, GABPB1, RPLP2, TBC1D5, NCOA4, CBX3, TNFAIP3, ATF6, AHCY, PEBP1, SQSTM1, CPS1, H1-5, COPB1, STAT3, FANCD2, RBBP7, NEDD4, LPCAT3, TPD52L2, ACSL3, COPG2, GLS2, RPS4X, PCBP3, FOXK1, TRIM26, LIFR, POLR2E, H1-2, CAD, FBLN1, HRNR, CISD2, DDR2, RPL8, DIAPH3, TRPV4, ABCC1, SCGB1D2, SLC38A1, LRFN5, LGALS3, COPE, PRNP, ATG5, ACSL4, CFL1, CRYAB, ALOX15B, EMC2, KDM1A, MDM4, CP, SLC11A2, TPM4, VAPB, ACACA, SAT2, PYCR1, CTH, GCLC, ALDOA, GOT1, BECN1, RPLP0, DLX2, HCFC1, ABRAXAS2, RPL7A, SNAI2, DCAF8, GSTP1, FAM120A, SNAP29, CBX5, CTSZ, HNRNPL, G3BP1, RTL1, NAP1L5, ABCA4, CDH2, ANXA1, HAMP, PRKCSH, FOXO1, CNTNAP4, SSBP1, MAPK1, SNCA, ABCB10, CCL5, PCBP1, PRKCB, NAP1L1, HMGN1, TP53, ADIPOR1, MCU, KRT18, TXNRD1, PARK7, PDK4, SLC25A31, WWTR1, LCN2, YWHAG, CARS1, ANP32B, ENO1, SMC3, FABP1, SPRR1A, HSBP1, MDM2, COPZ1, PRKAA1, LRPPRC, PSMD8, DNAJB6, SP1, YY1, WDR76, COMMD10, TXNL1, KAT5, TNF, USF2, ELAVL1, RNF113A, POR, TPM1, FSCN1, IDH1, PLIN2, YTHDF2, UBE2D3, FAT1, CDC25A, PROM2, NGLY1, BANF1, NEDD4L, ALDH1L1, ACSL6, KRT16, CD82, MARCHF6, RPL26, FPR2, ASXL1, RIPK1, H2AC1, FOXI2, ALOX12, ASAH2, PCDHB14, HMGCR, RPL5, BEX1, DNAJA2, RETREG1, LPIN1, GSTZ1, YAP1, ANKHD1, MGST1, NACA, DECR1, WBP11, HSPB1, RPS23, PRRX2, EEF1A1, DLD, KDM5C, RPS13, ACSL1, YTHDC2, GCN1, CHMP1A, PCBP2, COQ2, SLC7A11, H1-1, GALNT14, ACSL5, YWHAB, CCT6A, VDAC1, MAGED2, ACADSB, RNF182, ULK1, EEF2, ALOX12B, LDHA, IGF2BP3, PKN2, SHH, FZD7, PSMA1, LTBP2, PSEN1, TNPO1, G6PD, PHGDH, UBE2O, RPL10, CASP8, BIRC5, RPS3, RBM10, COX7A1, UFL1, XRCC6, MYH9, ADCY10, VIM, PRPF8, ANXA4, RPL38, YY2, RPS3A, KDM3B, HILPDA, UBE2J2, EWSR1, LAMP2, TEX264, BSG, TUBA4B, RUVBL1, MUC20, PTBP1, WTAP, ID1, EPAS1, YME1L1, SIAH2, PTGS2, TUBA1A, SMG9, MTOR, OTUD1, CYB5R1, CHMP5, NGB, ALB, DLST, GCLM, NPM1, NFS1, MIF, SHARPIN, VAPA, SNRPD1, PIR, DAZAP1, RPL36A, RPS6, MYCN, CHMP6, ACTB, AIFM1, MUC16, KRAS, TFAP2A, HSPA5, USP44, ANXA2, SOX15, RPS7, TMED8, HMGB1, CD44, TXNIP, METTL14, FH, HCFC2, ATP5F1B, ECH1, ARPC1A, SRSF8, PRKAA2, G0S2, MAP1LC3C, SNRPD2, ETV4, SNRPF, SLC40A1, CCT8, RELA, ITIH3, PDSS2, PDGFRB, ALOX15, ALYREF, GABARAPL1, FBXO31, CCDC124, RPS2, PIM1, LANCL2, NFKB1, ALOX5, RPL30, ATF3, H1-4, DPEP1, ALG3, FASN, FMR1, PANX1, MYL6B, GPD2, BNIP3, PRMT7, DECR2, CUL4B, ACTC1, HUWE1, USP11, ACTBL2, MUC1, ZEB1, FTL, CHAC1, USP35, GJA1, SLC25A10, STYK1, MYL12A, RCN2, SLIRP, YWHAE, NKAP, FXN, ATG16L1, TTBK2, ABCB6, MAT2A, VDAC3, AKR1C3, KEAP1, RBX1, EIF4H, CTSB, STUB1, H2AX, YTHDF3, SLC39A8, AKR1C1, SNRPA, PCNA
Column: Supplementary_Data2.xlsx-Table_SII-Table_SII_List_of_the_667_ferroptosis-related_genes

Paper: PMC13551079
